Gene lists read by software from the paper's tables and supplementary files (Rummagene). Names were converted to human gene symbols, whatever the organism studied; row order is not kept.

Genes (26): ACVR1 EHD1 DYRK3 NUDCD3 GRK3 TGFBR1 PMS1 TRUB1 BMPR1A GPC6 NR6A1 TTC6 MED22 DNAJC10 CDK10 EPAS1 HAAO BCAP29 TCF25 KIT CRTC3 LCORL PDGFA SFT2D2 PLAG1 NUP42
Column: 41467_2026_75525_MOESM13_ESM.xlsx-Sheet1-Supplementary_Data_11_PheWAS_of_key_genes_in_this_study_result_from_PigBiobank_https_pigbiobank_farmgtex_org

Genes (1090): TTC29 MARCHF10 NBN TP63 SLAMF1 FLYWCH1 LPAR3 NOL8 PLA2G1B LAMA5 MRC2 REPS1 HBZ NR3C2 TAPBPL WDR24 PTCD1 ZCCHC9 POLR1F SEPTIN3 DIP2B ERF CROT TTC28 DOK6 FAM78A NMRAL1 DECR2 UBXN2B BEND4 CDH15 PDE6G HBM NKAIN2 SYS1 AXL MDGA2 GALK2 SCN5A GAA UBE2H ASNSD1 MED8 ERBB2 PRSS22 BAIAP2L1 AXIN1 RPS16 CPSF3 PANK1 CD79A PLIN1 KIF21B ZNF462 NPW PRKCB PTAR1 PIF1 SLAMF6 PERCC1 PIGQ SERPINB12 NHSL1 GORASP2 TSR3 ATP5MG CLCA1 ZBTB17 LUC7L CEP135 HAUS8 MLLT3 SLC27A2 RAB3IP WDR45B GRSF1 BAIAP3 WARS2 IGF2BP3 SGSH TBK1 FAM53C TIPRL FAM78B TMEM131 SMIM41 SYNGAP1 LIPA KSR2 MTX2 PTPRM SELENBP1 KREMEN2 ITGAE UFC1 SLC39A12 ASTN1 ACVRL1 TMEM253 KIF5A INHA ANKS1A GLRB ESR2 SLC17A9 CWF19L2 GXYLT2 PIEZO1 TF VPS9D1 PRR19 EPHA7 CYBRD1 ARMC10 DECR1 ANKRD17 NPSR1 NME3 CLCN7 CATSPERD PISD PDAP1 SCGB1D1 ZMYM2 CYP2S1 VASN DKK2 TRIM13 PALM2AKAP2 PLCE1 ARHGAP31 AMTN PNPLA1 OSTF1 PAFAH1B3 SAMD4B PLEKHA5 DMAC2 ZNF205 FSTL5 SMCHD1 P2RX7 SIRT4 SPG21 HMOX2 ANKRD40 ZNF200 HS3ST5 LYZ NFATC2 FAM171B EEFSEC ADORA2A TENT4B SYNE2 RAB39A JCHAIN TENT5C ZNF76 PHLDB3 PLA2G4F INPP1 PLEKHA8 ATP6V1D MPZL1 SLC6A7 DIP2C CACNA2D1 NAPEPLD TSPAN13 CARS1 LMF1 CASKIN1 COPG1 DEPDC5 SH2B2 LRP6 ARHGAP26 IFT81 POU6F2 RPS3A TRDN TTC6 BUD31 PSTPIP1 DCAF17 GABRA1 RIMS2 IARS1 RPS6KC1 CFAP91 BAALC PVALB CIAO3 FRS2 RPS23 IGFALS KIAA0586 PEX19 PRSS27 GPNMB ODF2L MEIS2 LGALS4 OPRM1 CCDC40 CPED1 LRRC4C CYB5R4 RASAL1 CABP7 CKMT2 DNAJA3 NUP42 EXOC1 ITGA2 RHCE RIPK2 MALL HASPIN MS4A15 ARMH4 SCAMP5 DDX27 CEP43 POLR3B MAPK8IP3 TBC1D30 NUMBL SAYSD1 IP6K3 DACH1 RAPGEF4 RAPGEF2 LAMC3 WDR25 TMEM182 ARHGEF1 OSTM1 IGF1 ACVR1B SOS1 SLC27A5 CTSO SMYD3 PHACTR3 TENM3 SYCE2 KRT27 APBB3 CA5A UST LYPD4 SMCO2 OR10J5 FAM13B ZBTB16 PPP2R5E NLRC3 LEKR1 CEMIP2 MC1R PACRG ATG7 LRGUK SGSM1 HSD17B6 HSD17B12 PPAT FOXP1 IPCEF1 ACTN2 RDH11 SHB C2orf69 SUMF1 WFIKKN1 RHBDF1 GLCE DRG1 PPBP PIP5K1A TMEM266 HEATR1 CDK6 BCL2 RAB11FIP3 MSTN NEURL3 SRARP HMCN2 NAPG RHBDD2 ZDHHC20 COL27A1 STAT6 MGAT3 PRDM7 SGTA GCDH ATG10 YARS2 CMAS STAT5A ASB15 PRSS21 PGLYRP1 CYB5B MCTP1 UTP3 FAM222A SUCNR1 KCNQ2 RBM27 GRK5 SNRNP25 HS3ST6 ME2 EYA1 DAPK2 CDK14 UQCC4 LEMD3 TMPRSS11F FBH1 PRICKLE2 FIGN WASHC3 AOAH BTC CRISP1 HIBCH CORO7 CKAP2L HDHD5 NRROS CCDC78 SLC26A5 P2RX4 RNF130 PLEKHO2 DAPP1 COLEC12 GRM7 PPP4R2 EIF4ENIF1 CRYBG1 MYO1A IFT38 SRRM2 EBF2 ING4 RAB26 COL3A1 BICD1 RBFOX1 HAGHL TTC33 MRPS34 NT5DC4 GRB7 CIC IFNL3 EPHA10 RGP1 NUP107 NCF4 PES1 SLC40A1 PDCD1LG2 STAT3 CDK10 LRBA KPNA1 PLXNA4 MACROD2 OR51E1 RNASEH1 MSRB1 FBXL7 NUP37 MITF SWT1 SNX29 MED27 IGSF21 PRIM1 C4orf46 C12orf56 AKAP19 CNFN KDM3B NIPSNAP1 CACNA1H AFF3 ABCA3 INPP5B SZT2 INVS FGD4 CTNNA3 ZBTB45 AMBN CFAP73 IL1A NIPAL3 WDR5B ZNFX1 RNF185 FSTL4 CD244 MEOX2 RPP25 DMRTC2 NINJ1 ZNF276 PPM1H SH3D19 ANO4 ARFGAP3 GRK3 GUCD1 F2R TKTL2 KCNAB1 ADA2 ADD2 TMEM260 CCDC154 UQCC2 BCL3 CADM1 SEMA5A NPAS3 NRG4 PIP4K2A DNAL1 TMEM64 TMEM87A UNC119B ZBTB46 CEACAM19 ZNF598 METRN GJA1 ITPKC ZSWIM9 CCDC172 BTBD9 IAH1 EFNA2 SPIRE2 NCKAP1 COL25A1 VPS39 ENTREP1 DBF4B DHX36 SORCS3 CPSF6 IL27RA IGFBP7 MINDY4B NXPH1 PRR5L HPSE2 PRSS33 INPP5J FGF12 SAE1 RUVBL1 DYRK1B RCSD1 DNAJC5 ASTN2 SHLD2 JAZF1 RBPMS ABL1 YEATS4 ARHGAP10 ATP1A4 OBSL1 CDC42BPG TSPAN10 CCT2 ARID3B EXOC6 ITPR2 CNNM1 MAX GJB7 CHKA ELSPBP1 NEMP2 CACNA1E PRR14L RBM48 HBQ1 ZBTB9 HNRNPL SELENOM TMA16 PMS1 GLDN NF2 SH3RF1 TANGO6 RAD51AP2 EIF3L WNT3 GEMIN2 ACBD4 COX18 SNTN MUC13 SCFD2 ISG15 EXOSC7 VANGL2 SLC35E4 UPB1 ZNF710 FECH STYXL2 ITIH3 MRO DHRS9 LHFPL3 SMIM17 ADAMTS8 ST18 TMC3 NHERF2 GABRB2 LMLN SDSL ENOX1 C1QTNF8 P3H2 NAF1 CORO1C SESN1 SLC6A2 ETV6 NPY5R KIF7 NPY1R RPRD2 ECI1 PKD1 ASRGL1 KCNRG DSCAML1 CCDC170 FSIP1 RTN4IP1 WDR37 PNN PDPK1 ZNF219 KRT26 SPRED1 TLE1 RBPMS2 CD48 MTHFD2L BHLHE22 VPS72 OSGEPL1 KDM2A TICRR NCCRP1 SYNGR3 STAP1 BACH2 PLEKHM2 GRIK2 RBM18 UNC13C SETBP1 AGBL1 ODAM SNX19 TMEM196 GRHL3 MAML3 H6PD E4F1 SMTN CMIP IQCJ CPNE8 ROBO1 RALB PLCXD2 IPPK FBL ITPR3 FMN1 SSBP2 RPS6KA2 TNC OSGIN2 RALGAPA1 TMPRSS11A PLEKHN1 VSTM5 CDX1 CD69 KCTD5 PPP1R1C APOLD1 TAFA1 KIAA1191 VTCN1 CRPPA F11R NPLOC4 THOP1 NME4 LRFN1 TBX19 B4GALT3 BCL11A LRRC15 RNPS1 ALPK3 MS4A10 AIRIM KCNB2 MAGEF1 ING3 PDIA2 TRAPPC6B KLHL32 LYPD3 TUBB3 FRMD4B KLHDC10 DTX3 PTPN13 TCP11 SPOCK1 OCA2 TIMM50 SRRM1 SSTR5 DCAF6 NAV2 ANPEP NOL4 CARD14 NBEA CHODL NOC2L TEDC2 MYO5C SLC25A13 NOTCH3 CDK1 AMDHD2 ARHGEF25 B3GNT3 PCSK5 SPX RARRES1 ARPC1B MARCHF1 ZNF169 NTN3 COQ8B UPF2 NAALADL2 PCDH7 TLN2 CNGB3 GYS2 MARVELD2 CYP7B1 LIMK2 TBL3 SPRY1 LRRC10B MRPL28 MAMDC2 HES4 CLIP1 GSK3A PACSIN1 NEMP1 IL9R TARS2 AKAP6 NR1H4 TBC1D32 ITPR1 PYM1 ANKAR TMEM50A TPD52L1 SPATS2 ZNF526 DNASE1L2 GALNT10 ATF6 TCN2 TEKT4 SRA1 ZNF71 IFT140 SMIM31 TEC CRAMP1 PLEKHA7 ERICH4 METTL26 PKP2 UFM1 SPSB3 AUH DNAJC15 CHST15 MCRIP2 ITGAV TAFA2 CD96 IQGAP2 EIF4A3 DCLK2 TXK FDCSP SCUBE3 MIA MALSU1 DNAH10 CCNF RMP24 CDH7 LHX6 ACTG1 SQOR GPA33 SOX8 RXYLT1 PARP9 POU2F2 ARMC8 PLLP PIP4K2C SYCN SOX5 NRG1 RSRP1 CUX1 ZSCAN10 NPRL3 LMTK2 DNMT3B RAB40C CSK INSM2 TRPC4 CBLC KIFAP3 ZFP36 MROH1 MAGI2 ITIH1 PTPRK LARP1B PLCB1 LMAN1L VPS33A ELK3 INPP4B ECPAS ONECUT2 RYR2 ZNF521 SLC9A1 JMJD8 POPDC2 TEPSIN MYO3B ZFP28 PLCB4 CGNL1 LGALS8 MESP2 DNAJC10 MYO9B PRRC2B SLC9A9 DNM1L ACADS ARMC2 BICRAL RNF111 PPCDC NELL1 FMNL2 NUBP2 REC114 PARP12 CDKAL1 FSCN2 PKMYT1 CD14 LIG1 SFT2D2 SLC35A4 LGALS13 PGP ELMO1 MTF1 ALB SLIT3 ENAM CACNA2D3 OTOGL KIT ACSF3 CCDC61 GC TBXAS1 KIF16B SEC63 SFI1 TSHZ1 ZNF470 PIK3IP1 ASS1 ADAMTS9 WIPF2 MGLL BFSP2 MLEC ADGRD2 ORMDL1 PAPPA PXN ATP8B4 TBC1D24 HHEX ZFHX4 TMEM145 NSF DPY19L1 ITGAL CYYR1 NTHL1 TRABD2B WDR90 NHEJ1 COP1 SYT1 AGRN SLC35E3 KLHL17 SLC5A4 JAK3 IQCM TAF4B CCND2 ANTXR2 DTNA IL12A NTRK2 PHACTR2 FHL5 ZBTB38 FANCA ANTKMT LRP1B FGD3 DOCK2 LTBP1 LHX5 PGAP6 CDKL4 BBC3 PTGER4 PDE4D DPP4 IL15 ADCY9 INSYN2B RNGTT SUPT5H LY9 RPL3L CD84 MED17 NME9 GPC1 PAPPA2 ANKDD1A SCML4 ZDHHC14 CEP131 R3HDM1 NR4A1 KLHL7 C8orf88 UBA6 ACRBP SPMIP7 EID2 TMPRSS11D ARHGAP24 TELO2 GPR149 FSIP2 PATZ1 NCR1 MYBPC1 ECH1 PEAK1 NAA60 CSN3 GNAQ NALCN DBNDD1 TMEM154 GNPTAB ABCC9 COPA FAM110B RCAN3 PGM5 INSL3 FBXL16 ABCA12 RAB4B PIAS1 TMEM204 APRT PIEZO2 NR2E1 COQ3 SULT2A1 CRX CTU2 OLFML2B SCLT1 AFG1L ROBO2 FAHD1 MPC2 COX5A CALB1 KTN1 DYM ADGRG5 SMOC2 GABRA2 KLF1 ZNF622 ATG101 ARPC1A SLC26A11 COL5A2 NDFIP2 STUB1 CDIN1 ZDHHC3 PRKCE SRGAP1 GULP1 BLTP3A SLC16A12 TET1 DOCK5 DEF8 CENPP IFNLR1 NOX4 SLC4A4 CFAP126 EPN2 FCAR GABRG3 PTX4 LRRC20 MALRD1 KIF5C C4orf33 CDCA8 CREG1 FRZB MAPRE1 NDUFB10 ABCC3 GNPTG CPN2 LRRC75B APP TRPM6 CENPC NUP35 ADARB2 GFAP TJP2 JPT2 PMEPA1 ATP6V1C1 RASSF3 RXRA USP35 MSI1 CDH18 CSNK1G1 ECT2L RFX5 CHD2 RUNX2 EFCAB11 KLF12 MIEN1 PAF1 PPM1L KLHDC1 AGMO CYP7A1 AHR SOX7 PIGK TESPA1 MFSD8 SNX3 EDARADD RESF1 SLC7A1 PLCG2 ESR1 PDE3A GLP1R DRC4 UNKL GMFG DEDD2 TRPS1 RORB ITGB2 AKAP7 ZNF484 AGR2 FLYWCH2 ZCCHC7 CLASP1 CHGB CABS1 TRAF7 RIMS1 PEX1 COMMD10 CD27 WIF1 RGS11 EME2 RUFY3 MMP16 PLEKHG2 SLC35F4 RPUSD1 MYH11 EFCAB13 APCS SUGCT FOXO6 CHST11 RSU1 TDO2 NOXO1 RPS19 OPCML FAM234A NOS2 WDR72 TAF11 TSC2 EVL SLC4A10 SREBF2 MSMP AFP IGF1R CDC6 CD247
Column: 41467_2026_75525_MOESM17_ESM.xlsx-Fig_S10-Gene_01

Genes (893): SH3BP5L SCN2B EMCN CDCA3 TRIM23 CSF1 HTR3A GALNTL6 HELB MEGF10 SMIM35 CHAF1B RAP2A CWC27 BRDT MRPL3 BLVRA EYA3 GREB1 MYBPC1 DZIP3 PRKN SLC22A2 BTD PIWIL3 GNB3 EIF4G3 PLAC8L1 PTPN3 STK32A ABLIM1 CTTNBP2NL CBL ARHGAP27 SLC6A18 CCDC18 GPC5 SLC13A3 CYTH3 SOX30 CD6 SOWAHB DHRS7B PFDN4 ERG SLC26A5 POLB LNX1 DCT PSTK SIAH3 DOP1B POLK CNTN1 MYOG EFHB TSPAN5 ADAMTS9 FAM13A CCT8L2 ITPRID1 IL12B ST14 LMO7 TPD52L2 PTPRT SH3RF2 SLC9A8 ADCY1 ROBO1 SH2D4B GCNT4 GDF10 FRMD4B PTPRG CACNA2D3 SKAP1 GLI3 NDUFAF2 KLHL29 RABEP1 ASTN2 URGCP SLC35D1 AP2A2 ZBTB44 BMERB1 SMYD1 AATF RNF26 OXNAD1 UBE2E1 DIMT1 KYNU KNG1 MED7 MARCHF1 DUSP3 TEFM HS3ST2 HIPK2 TAGLN SVIL LZTS1 TECPR1 SOST TDG GRID2 GADD45G PER2 TASOR2 VPS11 IRX2 CD163 ALDH1L2 EOGT AP1S3 NOBOX OR56B1 PTPN1 MMRN2 SNTG1 MBNL2 HARS1 GRID1 SLC2A5 ZBP1 SLC25A4 TAFA4 METAP1 ALOX5 VAT1L LMOD3 LRP1B ZRANB3 SYT13 SEC31B GSTCD DNAJC3 GALNT15 TNC HNF4G EBPL STPG2 FIS1 DCN BCAR3 MON1B ADAMTS2 SLAIN1 ESPL1 MAGI1 ITSN2 GPR180 MTF2 SLC22A15 GPC6 CXCR5 MEF2B AKAP10 SRFBP1 CMKLR2 TERT ZKSCAN1 LPCAT3 MYOM3 PLPPR4 SORCS3 AGAP1 DHX35 SCD5 DRC1 LRMDA LANCL2 USP2 PPFIA2 PNPO SMUG1 CCDC158 ADCY2 FBXL7 MCM6 LRP4 GABRR1 SLC37A4 TGFB2 EPHA4 WFDC8 WWOX PRMT8 PDE1C AFAP1L2 CYP1A2 SLC7A11 SORCS2 NLN SLIT3 PTPMT1 C7orf57 SPMIP4 KCNA5 MGST3 MTMR6 ZNF644 STX8 HS3ST4 ZFAND1 TMEM163 PDE6D PCBP3 ETS1 CPSF3 CLDN10 C1QTNF5 RRM2B CHSY3 COLEC10 PCCA ABCA4 MLH3 PRDM10 TRIM29 CHCHD3 FGD6 RPF2 ALKBH3 DPYD NUDCD3 NEBL LYN UNC5A CIMIP4 UGT8 CLCA1 LRP5 BACE1 ADAMTS12 DYNC1I1 CALML4 PFDN5 ANKRD37 PAFAH1B2 SRGAP1 ADAM19 TP53INP1 PPP4R4 IL10RA MS4A8 CPB2 SMG6 NKAIN3 SEPTIN11 GPR179 PLXDC2 PCSK7 GPAM TSPAN12 ACSF2 SVEP1 KLF12 TJP2 RNF139 DPH3 SNCA UNC5C HARS2 MINDY3 PLXNC1 DOCK7 SORBS2 CLPTM1L SP2 MYO7A ENPEP KLHDC4 GLCE ACOD1 TNIK MTCL1 NPNT COL24A1 CEP83 CNTNAP4 EXT1 PREX1 CCT7 NTF3 EEIG2 H2AX HAPLN4 MFAP4 NECTIN1 DZIP1 URB1 TMCC3 SIK3 UBXN4 TRIQK AKNA GRK5 EXOC6B PDSS1 HSP90B1 ELF3 TMEM132D ADAMTS19 VMP1 ITIH2 KRT78 MAST4 C4orf46 MCAM PRKDC IL17RD ANKDD1B UBE2D3 TXN2 KCTD16 EDNRB ANKRD16 NR5A2 INMT IL12RB2 TREH CRISPLD2 SLCO6A1 ENTPD6 METTL6 FLNB HES6 PRDM5 KCNH8 GFRA1 LYPD6 CHD6 ATAD5 ESR1 FAM13C UNC5D LHPP TMEM144 TMEM178B ARL6IP5 ANKRD31 HIBADH CDADC1 MAU2 AGPAT4 FGF12 DLGAP2 ZHX3 TRIM56 EFCAB11 NPVF PXDC1 PCDH18 FBXO47 PARD6G ZNF385D UFSP2 SHQ1 KCNK13 NTNG1 GTF2I SLC12A3 NID1 LRCH1 MRPS24 DDX6 MARVELD3 MANBA ZPR1 SLITRK1 SVOP RBM23 ZNHIT1 KMT2C UPP1 WDFY3 MOSPD3 DYNC1LI1 DCTD NKAIN2 SPIN1 C9 APBB1IP TFR2 HACD1 CNOT4 SFRP2 SFXN3 ZBTB16 PPP2R2B ZC3H13 FRYL CALCR IPO11 UCKL1 MYBL2 ZNF326 IKBKB PDLIM3 SAMSN1 LDLRAD4 OR9Q1 TMOD2 ASRGL1 JAKMIP1 LPIN3 FGF2 AVL9 EPHX4 NIBAN2 TMCO1 CXCL14 HUS1 SEZ6L SLMAP SYT9 LRRC8D MRPL45 THRB MYO18B EMB CENATAC AARS1 EAF1 DPAGT1 MYL10 INPP4B OBSCN CAVIN3 GLUD1 RAB5A LARP7 RNF150 GLMN RCVRN CHST1 ACOX2 AUTS2 RPS6KA2 LRRC59 KCNK2 MIMS2 DOP1A MYCBP2 CYYR1 PGM3 CSF2RB SOX5 VOPP1 RXFP1 TRIM45 LINGO1 CIBAR2 NPC1L1 CSTF1 BHLHE22 WNT8B IMMP2L BHMT HMBS SLC30A8 OPRD1 BMPR1B TATDN1 CTNNA3 LMTK2 SLA RWDD2A BNIP3 C20orf204 KCNQ3 MYOM2 ZNF23 NFE2L3 DEPTOR GRIA2 NUDT16 SYNPR EFR3B SLC15A1 TEAD1 SH3BP5 RALGAPA2 ETV6 CCSER1 HFM1 HSPA12A SLC6A19 CYB5B PPP2R2C ANKS1B TANGO6 PIK3R2 SLC22A3 LRP2BP CALCOCO1 EPOP PBX4 BEST1 PARD3 STK17A FAM221A TAFA2 FABP1 PTPRM TCERG1 NHERF4 DPYSL3 SGSM1 CENPU BRINP2 TRPS1 COL4A4 TNS3 SPOCK1 FBXL3 JCAD ODF1 SLC15A4 PYGB KLF10 TBC1D1 GDF6 ACYP2 SLC2A9 PLXDC1 WFDC10A MUSK NDUFB8 NRAP CTXN3 CEP192 ACVR2A AJUBA SPIRE2 ITGA1 C1QTNF4 ATG13 CCR4 AKR1C8 STK3 IAH1 PARVG MYCT1 ATP10B RCBTB1 PRR16 SH3TC2 GRIK1 RFTN1 ZNF706 SLC25A42 IRX5 ATP6V1C1 CBX7 MPZL3 CDC7 ARL11 SLC8A1 ITGA11 ERCC8 FTMT ELAPOR2 GABRR2 CHST4 RPH3AL SETDB2 DSCAML1 LGR6 KCNMA1 PABPC1 NFKB1 GRHL2 RYR2 ELF1 CCDC6 HINFP KLHL3 CYP24A1 ZNHIT6 LUZP1 AGTPBP1 TRIM2 PSMG1 KIAA1549L CDA SORL1 CDH11 MAP1S CXCL8 MMADHC PTPRE DMP1 LRRC8C HMCN1 CAB39L SUGP2 DNAJC5 SLC39A8 C1orf185 RB1CC1 PRMT5 SARS1 ZNF831 KCTD6 ALDH7A1 GAS7 SBK1 METTL25 GRIK4 TGDS OR10P1 A2M PRPF6 SCD EPSTI1 GARS1 COL13A1 ALX4 SCEL CLN5 SDK1 VWF NUP37 CORIN NEK7 CEP164 SDR16C5 IFI30 SDCCAG8 SFMBT2 BHLHA15 MFRP SCTR KIF2A HCN1 PDIA4 AARD MPZL2 IGFBP1 SNX25 ATG2A IGFBP3 PRIMPOL SIDT2 BTBD8 KCNB1 PDPR PHF11 USP5 ARID1B GOLM1 GRM3 GRAMD2B SLC12A2 MYH9 RNF214 STOX2 CDH13 COL14A1 NR1H4 VPS53 BAALC ITIH5 TMEM260 PRKAG2 SYNPO2 CCM2 CREB5 UCK1 SH3PXD2B CRADD KCNN2 ROBO2 PTDSS1 ACSL1 CAMK2D PLG NTNG2 ZGRF1 AHR ZFAT XKR8 PPID UPK2 TDP1 PDLIM5 RHBDD1 NXPH2 ADAM23 FOXN3 ROR2 LRIG1 KCNC4 SLC16A9 ELK3 EXTL2 XRCC2 VTI1A ARMC6 ETFDH CLDN15 DRC12 ARHGAP15 GPD1L PAQR8 CBLC GNGT1 VGLL3 C1orf146 GTF3C6 PALM2AKAP2 TGFBR3 IL2RA AKR1C2 PCSK2 ARHGAP18 COX15 PPCDC FLCN HACL1 FOXR1 OPALIN CDC14A CPO PHACTR3 TGFA PLXNA4 CST9L VWCE CSMD3 ITGA8 FGFR1 FGF14 SPSB2 TENM2 TCF7L2 CPVL NT5M TP53I11 DPP6 SLC2A7 ZNRF2 CKAP5 CRHR2 CWF19L1 HIF1AN KCNH1 ADAM12 TRUB1 DCHS1 DAPK1 MED30 S1PR1 FER1L6 NFIA MYL6B DOCK9 ZFP64 ANTXR1 BRWD1 NOS2 CASP3 WWC2 MASP1 RANBP17 FST OR9Q2 TG ENO4 TLE7 PDE11A LYPD8 COPS3 KCND2 ABTB3 RFXANK ZMIZ2 FHIP2A CHST11 BCL9L FHIP1A CD9 TRAPPC4 TMEM161A LMX1A FBH1 EVI5 ADAMTS18 SLC6A3 UBE2D4 PITPNA CD82 IFT27 TMTC2 GXYLT2 OPCML UGGT2 IMPA1 BORCS8 PRDM4 OLFM4 NKX6-1 TAFA1 CLEC2L LAMC3 CPNE4 USP42 MRPL10 PITPNC1 ETNPPL GAR1 THSD7B SMPDL3B PPP1R9B PCARE C2CD2L TPI1 ABCC11 LPAR2 AMBRA1 VWA2 MAP3K5 CPQ SEH1L APOA5 PTGIS CADPS2 FAM180B TLL2 LPCAT1 ABCC8 DESI2 CHID1 CYP7B1 MCC DMGDH ADAMTS15 ANGPTL3 CIP2A KLF4 KANSL2 PRADC1 GLT8D2 HYOU1 TENM3 FBN2 KHDRBS3 KRT79 USP22 TST CRYGS ATRNL1 HS6ST3 KCNJ11 SMYD5 COLQ AFG2A ATL2 BCAM GALNT11 ELOVL7 P3H3 ZHX2 ALPL FGF18 PALMD PPP1R16B SNX16 ARMC3 NCAM1 NTRK2 SERPINE1 RPS25 CALB2 RNF112 SDC2 GRIA1 ZMAT2 ZSWIM6 SPHKAP PDGFC EXOSC6 HNF1B C14orf93 ECE1 DIPK1A SUCLG2 LIMCH1 EME1
Column: 41467_2026_75525_MOESM17_ESM.xlsx-Fig_S10-Gene_02

Genes (648): SEMA3E NEDD9 GRIA2 RNF26 SLC5A9 ARHGEF12 DNAL4 DUSP1 MPP4 LCORL UBXN2B INSYN2B NCEH1 LRRC3C ATP8B4 CLRN2 PLAC9 MDGA2 CCDC127 KLHL28 KCNIP1 RUSF1 CRHR2 MAK OTUD7A OLFML2A DPEP1 RUBCN CEP152 TRIM29 KLF13 LRRC4 SH3PXD2B IL27RA RCSD1 ORC2 RPS25 CFLAR IKZF3 HGF PABPN1L CLDN14 CDK15 PKN1 HAPLN4 CASP10 ZMIZ1 ALS2 GABPB1 NLRP3 MOS NIPSNAP3B HSPA5 NIF3L1 SNIP1 PBX4 LEO1 PTTG1IP GNG7 SMO SC5D LSG1 CCDC126 KCNMA1 LIPC TMOD2 TRAPPC10 TRPM7 RAMP3 DBNDD1 GOLGA1 TMEFF1 CD209 TMPRSS4 FAM13A C2orf69 FAM227B SLC27A2 TANK CFAP410 SEPTIN7 INSR UNC13C GTPBP3 RPRM TLN2 POLR3A IFT46 NR2E3 PCSK6 CSTB JPH1 SFTPA1 MPZL1 KIAA1549 MYO5A COLEC12 OSR1 STX17 EXOC3 ROCK1 TXK CLK1 TRA2A UBE4B XDH IGF2BP3 HERC6 CLPTM1L TLL2 BRCA1 TRPM1 GALNT5 RCAN1 FLACC1 ANO4 FMNL2 MORC3 COL17A1 SLAIN2 MYO9A TEC APBA2 SATB2 VOPP1 CCNB2 DENND1C ENTREP2 POGK SMC6 ARMC6 DRC4 MSANTD3 DNAJB6 ITPRID1 TRAK2 SLC6A19 GLRB RNF149 GP5 CBX7 SUMO2 EXOC5 ACVR1C CAMSAP2 LRRC14B WDR83 SEPTIN12 NAA30 DCAF16 CCL25 APRT PCBP3 ATP13A3 ATF4 NEDD4 PPIL3 TOX DNAJC2 RRP1 TNFRSF19 SLC12A7 FAM110B GCC1 NKD2 RBMS1 EVA1C SEMA5B MGAT2 ACVR1 TFRC FERMT2 TADA1 SUN2 SEMA3C CBX6 ARF5 SPG7 RPS19BP1 CDKL1 GCNT2 SMC2 GUCY1B1 MC1R CD302 POU2F3 PAK2 SLC44A1 ANKS6 HEG1 SMCO1 AKR1D1 JAML GRM3 KCNB2 XKR4 PRKCH KIAA0319L KCNS3 NCAPG2 CREG1 COBLL1 CACNA2D1 ADCY9 BZW1 SPATS2L RTN1 USP8 GNAT3 FGL2 ARPP19 YKT6 MRPS6 TUBB3 DCDC1 MPZL2 SDR16C5 WDR4 PSMC2 PLAG1 PLD1 ERP44 SDHA BAZ2B PAK1IP1 PDGFRA SS18 FAM221A FAM184B LRRC17 PIK3R2 TMPRSS3 SAV1 BCL9L LYN STYXL2 TLX3 PENK AHSP WDR72 NECTIN1 LSM10 AP4E1 DCAF6 NAPEPLD CEP19 ZMIZ2 TPPP OR13C3 SUMO3 CDC6 GABRB1 INVS XXYLT1 TGS1 MYO1G TMEM25 STRADB SFTPD NANOS3 GGCT CEP128 DNAJB1 MNS1 RFXANK BORCS8 TBCEL PRPF40A PLCL1 FGF18 SCAI ACSF3 CYTIP CAMK2B PLPPR1 CDK10 LPAR2 ATOSA SORBS1 NR4A2 C1orf185 POLM KCTD1 LRGUK FAP NR5A1 TMEM192 TMEM68 ADCYAP1 IL10RA OSBPL1A GRM8 HDC ONECUT1 SDCBP SOS2 MPZL3 WIPF2 OAF DMAC2L ALDH1A2 ZNF276 ROR2 PDE1C CERS6 ADTRP HYCC1 SMIM11 FBXO33 ZNF333 RFX1 MAU2 C1orf216 CACNA2D3 UBE2G2 KCNH7 SCN2B OSCP1 TSPAN18 NSMAF SPATA2L CYP7A1 TEX10 TMOD3 ADCY1 STK17B IARS1 IRF5 NEURL1B KDR TIPRL CHRNA7 TGFBR1 PAPPA2 MEGF11 PLVAP MAP9 CCDC146 UBE3C ITSN1 CYP19A1 CHMP1A RPGRIP1L SGO2 PHACTR1 TMEM213 CCDC175 TMEM237 GABRA4 AQP9 NR4A3 ITGB2 DNAJA3 ABCA1 GCM2 TSPAN33 DMXL2 CHD6 TTC3 BOLL RABEPK NFXL1 CCM2 SMIM13 DDX6 PDXK TAB1 POLD2 OR2G2 GAPVD1 CLUL1 FRMD6 SLC6A18 MEAF6 CBS PRDM7 RFX7 GABBR2 ZNF521 LRMDA GSAP SYNGR1 CTSO LARP6 FBXL13 DDX56 SIK1 LPCAT1 AHRR THSD4 NDN NPTXR TYW5 USP14 QDPR RUNDC3B ASIC5 H2AZ2 CD3E TNS3 CDIP1 ATL1 CD247 MAP4K5 WDSUB1 PHLDB1 UACA TSPEAR RNASEH2A NCAPG ARF6 CREG2 DEF8 TMEM161A PRIMA1 ATP6V0A4 JPT1 CTU2 PPIF CHD9 KLHL2 STK10 FANCA RDH14 TTC12 GRIK3 POLR2M TAF4B GALNT12 MYO1E AOX1 DNAH7 ANKRD44 TMEM38B ELOVL2 TMPRSS2 PNN MAPKAP1 ANKRD11 COP1 SMIM22 TDO2 UBE2D4 CPE NR6A1 KMT2A GSX2 RANBP17 GRIK4 KIAA2012 FYTTD1 THOC1 PDIA5 UBTD1 SLC12A8 FANCM HMOX2 NIBAN2 FZD7 CFAP58 CREB3L2 TRAPPC2L TMCC3 SEMA6D IFI30 ERBB2 ELMO1 MYO5C SEMA3A LAP3 MPC2 AUH TANC1 BPNT2 CXCR5 FGF7 ESYT2 DAPL1 OGDH ZMYM6 SRL NT5C1B FSCN3 AEBP1 RRP1B GPD2 PAX4 SLC25A40 VPS26C UBE4A CC2D1A POLE2 LYSMD2 PDCD6 CACNA1A TMX1 CASP8 ZNF800 HYCC2 MVB12B PCYT1A SLC25A42 SPIRE2 MRPS15 CDK13 TERT NEMF SPPL2A LRCH3 GNB5 ELAPOR2 HTR3A NEUROD2 U2AF1 CROT MRPS24 SUGP1 TMEM243 NCK2 ZMYM1 SCG3 SEC22A LRSAM1 MSMO1 SGCB WDR7 HLCS PDE9A AGPAT3 ZC3HAV1 PKNOX1 GPR161 TREH PURB BLVRA DNAAF2 LCLAT1 MIEN1 PDGFC CORIN MAPK6 MEF2B TRAPPC4 MARVELD1 KCNE1 MYLK STK17A MUC13 KTI12 GLDN DORIP1 TRIP13 KLHDC1 RPL36AL CLIC6 FAM81A ABHD3 HS6ST1 DOCK2 ROCK2 HYOU1 TMEM170B PSMA8 LRR1 TLL1 OR10J5 GCNT3 L2HGDH TMED4 DYNLT2B FTO GREB1L ARMC10 SLC66A3 FASTKD4 MAIP1 HUS1 GABRP CBR3 TBX19 GUCY1A1 GEMIN2 HECW1 GALNT13 URGCP ENOSF1 NPC1L1 CD3D FAM185A SENP8 CDIN1 IFIH1 BRD9 SORL1 GCK COL15A1 VPS9D1 RP1 SLC10A4 SLC9A3 LDB2 NCDN CDH15 FKTN VCPKMT KLHDC2 SUGP2 WDR53 PWP2 PKP4 TENM3 CHAF1B COMMD8 ATP10D SMIM35 GTPBP1 NLGN1 DOP1B LRRC49 NEDD4L TIPE3 GLYR1 GPR25 SND1 SFT2D2 KIT PTPRN2 ZCCHC24 GEN1 NUDCD3 HACD2 SLC37A4 GATD3 TJP1 MEIS2 RPS20 CARD10 PRDM15 ERG TECTA MIS18BP1 ERMN DLG5 GLI3 CALD1 MGAT3 DCTN1 CBFA2T3
Column: 41467_2026_75525_MOESM17_ESM.xlsx-Fig_S12-Genes_associated_with_body_weight

Paper: PMC13518807
